Source: Rummagene, which extracts columns of genes from supplementary tables. Genes are given as human symbols even where the study used another organism, and not in the table's order.

Genes (6): RAET1E, RAET1G, RAET1L, ULBP1, ULBP2, ULBP3
Column: fnmol-17-1493308.nxml-Table_1-Protein

Paper: PMC11758245
